Source: Rummagene, which extracts columns of genes from supplementary tables. Genes are given as human symbols even where the study used another organism, and not in the table's order.

Genes (127): AAMP, ACP1, AFG2B, AHCY, AIMP2, AKR7A2, ALG14, ALG5, ANAPC13, APEH, ARMC10, ATXN10, AVEN, BAG1, CFDP1, CHCHD2, CHCHD4, CHTF8, CISD1, CISD2, CMC1, COQ3, COX5A, COX7A2, COX7A2L, COX7C, COX8A, COXFA4, CTNNBL1, DBI, DCTN3, DDRGK1, DNAJC1, DPM1, EIF2B3, EIF4H, ERP29, FARS2, FRG1, GABARAPL2, GLO1, GPKOW, GPN3, HAS3, HCCS, HINT1, HSBP1, HSCB, IAH1, IMMT, JAGN1, LRPAP1, MDH1, MDH2, MGST3, MLX, MPI, MRFAP1, MRPL1, MRPL2, MRPL33, MRPL35, MRPL37, MRPS11, MRPS18B, MRPS18C, MRPS2, MRPS33, MRPS35, NDUFA9, NDUFB2, NDUFB3, NDUFB5, NDUFB6, NDUFC2, NDUFC2-KCTD14, NDUFS2, NDUFS4, NDUFV3, OS9, OSTC, PARK7, PEX7, PGAM1, PHB2, POMP, PPIE, PRDX2, PRDX4, PRDX5, PSMA2, PSMA3, PSMA5, PSMA7, PSMB1, PSMB6, PSMB7, PSMC1, PSMC2, PSMC6, PSMG1, RNF5, RPA3, RTN4IP1, RWDD1, SEC11C, SF3B5, SLC25A26, SLC25A5, STOML2, STRAP, SUGT1, SUMO1, TACO1, TIMM17A, TIMM8A, TMEM177, TMEM203, TRUB2, UCHL3, UMPS, UQCRC1, UQCRFS1, VRK3, XPA, ZNF622, ZNG1A
Column: Table2.xlsx-Table_S2-2-Unnamed_12; Table2.xlsx-Table_S2-2-Unnamed_13

Genes (903): AANAT, ABCA12, ABCA3, ABCC8, ACOT9, ACTBL2, ACTG1, ADAM28, ADAM32, ADORA1, ADORA2B, ADRA1D, AGPAT4, AGR2, AGR3, AGRN, AGTRAP, AHNAK2, AK8, ALDH3B1, ALDOA, ALOXE3, ALPK3, ALPP, AMH, ANKLE2, ANKMY2, ANXA11, ANXA3, ANXA4, ANXA8, ANXA8L1, AP1M2, AP1S3, AP3B2, APLP1, AQP5, ARHGAP40, ARHGAP8, ARHGEF19, ARHGEF2, ARHGEF35, ARHGEF38, ARL14, ARL2, ARL9, ARMC3, ARMC9, ARNT2, ARPC1B, ARPC4-TTLL3, ARSI, ASNS, ASPHD1, ASPHD2, ATN1, ATP10B, ATP13A2, ATP1A1, ATP1B3, ATP2C2, ATP6V1B1, ATP8A2, ATP8B3, B3GALT5, B3GNT3, B3GNT4, B4GALNT3, B4GALNT4, B4GALT4, B9D2, BARX2, BBS1, BBS12, BCL10, BCL2L15, BDKRB1, BEST3, BEX2, BHLHE41, BIK, BIRC7, BMP2, BMP8B, BRSK1, BRSK2, BSPRY, C11orf86, C11orf91, C12orf75, C19orf33, C1orf116, C22orf23, C2CD4A, C3orf52, C5orf46, C6orf132, CA11, CA5B, CA9, CACNA1G, CACNB1, CACNB3, CACNG6, CACNG8, CALB2, CALCB, CAPG, CAPN8, CARNS1, CASZ1, CATSPER1, CATSPERG, CCDC102A, CCDC148, CCDC157, CCDC30, CCDC6, CCDC74A, CCDC74B, CCDC78, CCNI2, CCNJL, CD151, CD164L2, CD58, CDC42BPG, CDCP1, CDH17, CDH3, CDHR4, CDK2AP1, CDK5R2, CDR2L, CDS1, CDSN, CEACAM5, CEACAM6, CEACAM7, CELSR1, CFAP184, CFAP96, CHD3, CHGB, CHMP4B, CHRNA7, CHST10, CITED1, CKB, CKM, CLCF1, CLCNKB, CLDN18, CLDN4, CLDN6, CLDN7, CLIC3, CLIP2, CLMB, CLSTN1, CNIH3, CNNM1, CNPY4, CNTNAP1, CNTNAP5, COL22A1, COL9A2, COX6B2, COXFA4L3, CPNE4, CPNE7, CPT1C, CRABP2, CRCT1, CRIP1, CRLF1, CRYBA2, CSN3, CSNK1E, CSRNP2, CST1, CST4, CST6, CTBP2, CTDNEP1, CTDSPL, CTNND2, CTSE, CTSH, CTXN1, CXCL5, CYB561, CYP26B1, CYP2W1, CYTH2, DAB2IP, DAPK3, DBN1, DBNDD2, DCDC2, DDIT4, DDR1, DEGS2, DLG3, DLX4, DMBT1, DMBX1, DMKN, DMRT2, DNAAF19, DNAH5, DNAH7, DNAI1, DNAJB13, DNAJC10, DNASE1L1, DNER, DNM1, DOK7, DPY19L2, DRD2, DUOX1, DUOX2, DUOXA1, DUOXA2, DUSP15, DUSP8, DZIP1L, EEF1A2, EFCAB3, EFHB, EFHC1, EFHC2, EFNA5, EFNB1, EGLN3, EGR4, EHF, ELF3, ELMO3, ELOVL4, ELOVL7, EML2, EN1, EN2, ENO2, ENTHD1, ENTPD3, EPCAM, EPHA10, EPHA6, EPHX3, EPN2, EPN3, EPS8L1, ERN2, ESRP1, EVPL, FA2H, FAM110A, FAM117B, FAM131C, FAM177B, FAM3D, FAM81B, FANK1, FBLIM1, FBXL16, FBXL19, FBXL2, FBXO41, FCGBP, FGF11, FHDC1, FHL3, FIBCD1, FKBP10, FOLR1, FOXD1, FOXE1, FOXF2, FOXJ1, FOXL1, FOXQ1, FRAS1, FRMD5, FRMD8, FSCN2, FSIP1, FTSJ1, FUT3, FUT4, FUT9, FXYD3, FZD9, GAL, GAL3ST1, GALNT12, GALNT5, GAS2L2, GDF11, GDPD2, GIPR, GJA3, GJB3, GJB4, GJB5, GLB1L2, GLG1, GLIS2, GLTP, GNB3, GOLGA7B, GOLM1, GP1BB, GP2, GPC2, GPR153, GPR156, GPR160, GPR161, GPR35, GPRC5A, GPRIN2, GPX7, GRAMD1B, GRB7, GRHL2, GRID2IP, GRIK2, GRIK5, GRIN1, GRIN2A, GRIN2D, GRIP1, GRM4, GRM5, GRP, GSTM3, GUCA2A, GULP1, HAGHL, HDAC7, HDDC2, HES2, HES4, HHLA2, HK2, HKDC1, HOMER3, HOPX, HOXB5, HOXB6, HOXB7, HOXB8, HOXB9, HOXC11, HOXC4, HOXC8, HPCA, HR, HS3ST1, HS3ST5, HS3ST6, HSPB3, HTR3A, HYAL4, ICA1, ICA1L, ICAM5, IFNGR2, IFT80, IGFL2, IGSF11, IL11, IL1A, ILDR1, INHA, INTS9, INTU, IQCE, ISL1, ITGA3, ITGA5, ITGAE, ITGB4, ITGB6, ITGB8, ITPR3, JOSD1, JUP, KBTBD12, KCNC4, KCNF1, KCNH2, KCNH8, KCNK2, KCNQ4, KCNS1, KCP, KCTD1, KCTD11, KCTD17, KDELR3, KHDC1, KIAA0319, KIAA0753, KIRREL2, KISS1R, KLF5, KLHL30, KLHL35, KLK1, KLK10, KLK11, KLK13, KLK6, KRABD3, KREMEN2, KRT15, KRT17, KRT19, KRT79, KRT80, KRT81, KRT86, KRTAP5-1, KRTCAP3, KRTDAP, KSR2, LAD1, LAMA5, LAMB3, LAMC2, LDLRAD2, LEFTY1, LEMD1, LEP, LETM2, LFNG, LGALS1, LHB, LHFPL3, LIMK2, LIPH, LMTK3, LMX1B, LPAR2, LPCAT1, LPCAT4, LRFN1, LRFN4, LRP8, LRRC23, LRRC27, LRRC37B, LRRC66, LYPD6, LYPD6B, LZTS2, MACC1, MAGEF1, MAL2, MAP1S, MAP7D1, MAPK11, MAPK13, MAPK15, MARCKSL1, MARK2, MARVELD3, MATN3, MCOLN3, MDFI, MEIS1, METTL16, METTL9, MFSD6, MFSD6L, MGAT3, MLLT3, MMD, MMP12, MMP28, MMP3, MMP7, MNMIP1, MNX1, MPP2, MPP3, MSLN, MST1R, MTA2, MUC1, MUC12, MUC17, MUC2, MVP, MYCBPAP, MYEF2, MYEOV, MYO3A, MYOM3, NANOS3, NCK2, NCOR2, NCS1, NDP, NEFL, NEK11, NEURL3, NFATC4, NHERF4, NICOL1, NKAIN4, NKPD1, NKX2-8, NLGN1, NMUR2, NPAS2, NPNT, NPTX1, NRSN1, NRSN2, NT5DC2, NTF4, NUP62CL, NXNL2, OCA2, OLFM4, ORAI2, OSBPL7, OSCP1, OSR1, OVOL1, OVOL2, OXTR, PACS1, PAEP, PAFAH1B2, PAQR5, PAQR8, PARD6B, PAX9, PDLIM7, PDZK1IP1, PFDN1, PFKP, PHC1, PHF21A, PHLDA2, PI3, PIP, PIP5K1C, PIP5KL1, PIWIL4, PKDCC, PKP3, PLA2G10, PLA2G4F, PLCB3, PLCD3, PLD2, PLEKHG2, PLEKHG4, PLEKHG6, PLEKHM1, PLEKHN1, PLLP, PLP2, PLXNA1, PLXNA3, PLXNB3, PMEPA1, PNMA1, PODXL2, POF1B, POU2AF2, POU5F1, PPDPF, PPFIA4, PPP1R13L, PPP1R14C, PPP1R1B, PPP1R9A, PPP2R2C, PPP2R3A, PRAF2, PRKCG, PRMT2, PROM2, PRR15L, PRR5-ARHGAP8, PRSS1, PRSS12, PRSS16, PRSS22, PRSS3, PSAPL1, PSCA, PSG5, PSG8, PSG9, PSORS1C1, PSORS1C2, PTGES, PTHLH, PTPRN, PTPRR, PWWP2B, RAB11FIP1, RAB25, RAB28, RAB34, RAB36, RAB38, RAB3D, RAB40A, RAI1, RALGPS1, RANGRF, RAP1GAP, RAP1GAP2, RARG, RASAL1, RASSF6, RAVER2, RBMS2, RCC2, RCOR2, REG4, RELB, RELL1, RELL2, RFX4, RGS17, RGS7, RHBDF1, RHBDF2, RHBDL2, RHOF, RHOV, RHPN1, RIMKLA, RIN1, RNF24, RPS6KA4, RRAS, RSPH1, RTL1, RUNDC3A, S100A11, S100A14, S100A16, S100A2, S100A3, S100A6, SACK1B, SACK1E, SAMD15, SBK1, SCEL, SCGB2A1, SCIN, SCN5A, SCTR, SDCCAG8, SDR16C5, SEMA4B, SERPINB5, SERPINB6, SERPINH1, SFTA2, SFXN3, SGPP2, SGSM1, SH2B2, SH2D3A, SH2D5, SIM2, SIX3, SLC10A3, SLC12A8, SLC16A3, SLC1A5, SLC22A15, SLC24A5, SLC25A21, SLC25A35, SLC26A9, SLC27A1, SLC2A1, SLC35E4, SLC35F2, SLC35F3, SLC37A1, SLC37A3, SLC38A1, SLC44A4, SLC45A4, SLC4A11, SLC4A3, SLC4A5, SLC6A14, SLC6A15, SLC6A8, SLC75A1, SLC7A1, SLC8A2, SLC9A1, SLC9A2, SLC9A3, SLC9A5, SLITRK5, SLN, SMARCD3, SMOX, SMPDL3B, SNAP25, SNAP91, SNCG, SNPH, SNX24, SOX21, SOX4, SOX9, SPACA4, SPAG17, SPATA12, SPATA17, SPDEF, SPECC1, SPEF1, SPEG, SPHK1, SPINK13, SPINK4, SPINT1, SPINT2, SPMIP4, SPOCD1, SPTBN5, SPTLC1, SRC, SRGAP1, SRMS, SRRM3, ST14, STAC2, STK11IP, STK24, STK32A, STX18, STX19, STX3, STYK1, SULT2B1, SYN2, SYNGR1, SYNGR3, SYT13, SYT3, SYT8, TANC2, TAX1BP3, TBC1D30, TBKBP1, TCN1, TCTN2, TDRD12, TEAD2, TEAD4, TES, TESC, TFAP2A, TFAP2E, TFCP2, TFCP2L1, TFF1, TFF2, TGFA, TIAL1, TIAM2, TIGD4, TLL2, TM4SF1, TMC4, TMC5, TMED3, TMEM102, TMEM107, TMEM125, TMEM132A, TMEM132B, TMEM151A, TMEM163, TMEM165, TMEM216, TMEM44, TMEM51, TMEM54, TMEM59L, TMEM61, TMEM72, TMEM87A, TMPRSS4, TMSB10, TMSB15B, TNFAIP6, TNFRSF11A, TNFRSF12A, TNFRSF21, TNFSF15, TNNI1, TNNI2, TNNI3, TNNT1, TNNT2, TNS4, TOP6BL, TP53, TPBG, TPM2, TRIM17, TRIM46, TRIM47, TRIM62, TRIM72, TRIP10, TRNP1, TRPM4, TSC22D4, TSPAN1, TSPAN15, TSPAN3, TSPAN8, TSPO, TSSK2, TTYH3, TUBA4A, TUBB8, TWIST1, TYRP1, UBE2I, UCHL1, ULBP1, ULBP2, UNC13A, UNC13C, UNC5A, UNC80, UNC93B1, UPK1B, USH1C, VASP, VAX2, VDR, VGF, VGLL1, VILL, VMA22, VMP1, VSIG1, VSIG8, VWA5B2, WDR54, WFDC2, WFDC3, WNT10A, WNT5A, WNT6, WNT7A, WNT7B, WTIP, ZBBX, ZBED5, ZDHHC1, ZDHHC13, ZDHHC7, ZFHX2, ZFP90, ZG16B, ZNF185, ZNF239, ZNF320, ZNF354A, ZNF365, ZNF43, ZNF488, ZNF496, ZNF514, ZNF525, ZNF607, ZNF610, ZNF701, ZNF71, ZNF711, ZNF738, ZNF783, ZNF816, ZNF816-ZNF321P, ZPLD1, ZSWIM4
Column: Table2.xlsx-Table_S2-2-Unnamed_14

Genes (906): AANAT, ABCA12, ABCA3, ABCC8, ACOT9, ACTBL2, ACTG1, ADAM28, ADAM32, ADORA1, ADORA2B, ADRA1D, AGPAT4, AGR2, AGR3, AGRN, AGTRAP, AHNAK2, AK8, ALDH3B1, ALDOA, ALOXE3, ALPK3, ALPP, AMH, ANKLE2, ANKMY2, ANXA11, ANXA3, ANXA4, ANXA8, ANXA8L1, AP1M2, AP1S3, AP3B2, APLP1, AQP5, ARHGAP40, ARHGAP8, ARHGEF19, ARHGEF2, ARHGEF35, ARHGEF38, ARL14, ARL2, ARL9, ARMC3, ARMC9, ARNT2, ARPC1B, ARPC4-TTLL3, ARSI, ASNS, ASPHD1, ASPHD2, ATN1, ATP10B, ATP13A2, ATP1A1, ATP1B3, ATP2C2, ATP6V1B1, ATP8A2, ATP8B3, B3GALT5, B3GNT3, B3GNT4, B4GALNT3, B4GALNT4, B4GALT4, B9D2, BARX2, BBS1, BBS12, BCL10, BCL2L15, BDKRB1, BEST3, BEX2, BHLHE41, BIK, BIRC7, BMP2, BMP8B, BRSK1, BRSK2, BSPRY, C11orf86, C11orf91, C12orf75, C19orf33, C1orf116, C22orf23, C2CD4A, C2orf81, C3orf52, C5orf46, C6orf132, CA11, CA5B, CA9, CACNA1G, CACNB1, CACNB3, CACNG6, CACNG8, CALB2, CALCB, CAPG, CAPN8, CARNS1, CASZ1, CATSPER1, CATSPERG, CCDC102A, CCDC148, CCDC157, CCDC30, CCDC6, CCDC74A, CCDC74B, CCDC78, CCNI2, CCNJL, CD151, CD164L2, CD58, CDC42BPG, CDCP1, CDH17, CDH3, CDHR4, CDK2AP1, CDK5R2, CDR2L, CDS1, CDSN, CEACAM5, CEACAM6, CEACAM7, CELSR1, CFAP184, CFAP96, CHD3, CHGB, CHMP4B, CHRNA7, CHST10, CITED1, CKB, CKM, CLCF1, CLCNKB, CLDN18, CLDN4, CLDN6, CLDN7, CLIC3, CLIP2, CLMB, CLSTN1, CNIH3, CNNM1, CNPY4, CNTNAP1, CNTNAP5, COL22A1, COL9A2, COX6B2, COXFA4L3, CPNE4, CPNE7, CPT1C, CRABP2, CRCT1, CRIP1, CRLF1, CRYBA2, CSN3, CSNK1E, CSRNP2, CST1, CST4, CST6, CTBP2, CTDNEP1, CTDSPL, CTNND2, CTSE, CTSH, CTXN1, CXCL5, CYB561, CYP26B1, CYP2W1, CYTH2, DAB2IP, DAPK3, DBN1, DBNDD2, DCDC2, DDIT4, DDR1, DEGS2, DLG3, DLX4, DMBT1, DMBX1, DMKN, DMRT2, DNAAF19, DNAH5, DNAH7, DNAI1, DNAJB13, DNAJC10, DNASE1L1, DNER, DNM1, DOK7, DPY19L2, DRD2, DUOX1, DUOX2, DUOXA1, DUOXA2, DUSP15, DUSP8, DZIP1L, EEF1A2, EFCAB3, EFHB, EFHC1, EFHC2, EFNA5, EFNB1, EGLN3, EGR4, EHF, ELF3, ELMO3, ELOVL4, ELOVL7, EML2, EN1, EN2, ENO2, ENTHD1, ENTPD3, EPCAM, EPHA10, EPHA6, EPHX3, EPN2, EPN3, EPS8L1, ERN2, ESRP1, EVPL, FA2H, FAM110A, FAM117B, FAM131C, FAM177B, FAM3D, FAM81B, FANK1, FBLIM1, FBXL16, FBXL19, FBXL2, FBXO41, FCGBP, FGF11, FHDC1, FHL3, FIBCD1, FKBP10, FOLR1, FOXD1, FOXE1, FOXF2, FOXJ1, FOXL1, FOXQ1, FRAS1, FRMD5, FRMD8, FSCN2, FSIP1, FTSJ1, FUT3, FUT4, FUT9, FXYD3, FZD9, GAL, GAL3ST1, GALNT12, GALNT5, GAS2L2, GDF11, GDPD2, GIPR, GJA3, GJB3, GJB4, GJB5, GLB1L2, GLG1, GLIS2, GLTP, GNB3, GOLGA7B, GOLM1, GP1BB, GP2, GPC2, GPR153, GPR156, GPR160, GPR161, GPR35, GPRC5A, GPRIN2, GPX7, GRAMD1B, GRB7, GRHL2, GRID2IP, GRIK2, GRIK5, GRIN1, GRIN2A, GRIN2D, GRIP1, GRM4, GRM5, GRP, GSTM3, GUCA2A, GULP1, HAGHL, HDAC7, HDDC2, HES2, HES4, HHLA2, HK2, HKDC1, HOMER3, HOPX, HOXB5, HOXB6, HOXB7, HOXB8, HOXB9, HOXC11, HOXC4, HOXC8, HPCA, HR, HS3ST1, HS3ST5, HS3ST6, HSPB3, HTR3A, HYAL4, ICA1, ICA1L, ICAM5, IFNGR2, IFT80, IGFL2, IGSF11, IL11, IL1A, ILDR1, INHA, INTS9, INTU, IQCE, ISL1, ITGA3, ITGA5, ITGAE, ITGB4, ITGB6, ITGB8, ITPR3, JOSD1, JUP, KBTBD12, KCNC4, KCNF1, KCNH2, KCNH8, KCNK2, KCNQ4, KCNS1, KCP, KCTD1, KCTD11, KCTD17, KDELR3, KHDC1, KIAA0319, KIAA0753, KIRREL2, KISS1R, KLF5, KLHL30, KLHL35, KLK1, KLK10, KLK11, KLK13, KLK6, KRABD3, KREMEN2, KRT15, KRT17, KRT19, KRT79, KRT80, KRT81, KRT86, KRTAP5-1, KRTCAP3, KRTDAP, KSR2, LAD1, LAMA5, LAMB3, LAMC2, LDLRAD2, LEFTY1, LEMD1, LEP, LETM2, LFNG, LGALS1, LHB, LHFPL3, LIMK2, LIPH, LMTK3, LMX1B, LPAR2, LPCAT1, LPCAT4, LRFN1, LRFN4, LRP8, LRRC23, LRRC27, LRRC37B, LRRC66, LYPD6, LYPD6B, LZTS2, MACC1, MAGEF1, MAL2, MAP1S, MAP7D1, MAPK11, MAPK13, MAPK15, MARCKSL1, MARK2, MARVELD3, MATN3, MCOLN3, MDFI, MEIS1, METTL16, METTL9, MFSD6, MFSD6L, MGAT3, MLLT3, MMD, MMP12, MMP28, MMP3, MMP7, MNMIP1, MNX1, MPP2, MPP3, MSLN, MST1R, MTA2, MUC1, MUC12, MUC17, MUC2, MVP, MYCBPAP, MYEF2, MYEOV, MYO3A, MYOM3, NANOS3, NBL1, NCK2, NCOR2, NCS1, NDP, NEFL, NEK11, NEURL3, NFATC4, NHERF4, NICOL1, NKAIN4, NKPD1, NKX2-8, NLGN1, NMUR2, NOX5, NPAS2, NPNT, NPTX1, NRSN1, NRSN2, NT5DC2, NTF4, NUP62CL, NXNL2, OCA2, OLFM4, ORAI2, OSBPL7, OSCP1, OSR1, OVOL1, OVOL2, OXTR, PACS1, PAEP, PAFAH1B2, PAQR5, PAQR8, PARD6B, PAX9, PDLIM7, PDZK1IP1, PFDN1, PFKP, PHC1, PHF21A, PHLDA2, PI3, PIP, PIP5K1C, PIP5KL1, PIWIL4, PKDCC, PKP3, PLA2G10, PLA2G4F, PLCB3, PLCD3, PLD2, PLEKHG2, PLEKHG4, PLEKHG6, PLEKHM1, PLEKHN1, PLLP, PLP2, PLXNA1, PLXNA3, PLXNB3, PMEPA1, PNMA1, PODXL2, POF1B, POU2AF2, POU5F1, PPDPF, PPFIA4, PPP1R13L, PPP1R14C, PPP1R1B, PPP1R9A, PPP2R2C, PPP2R3A, PRAF2, PRKCG, PRMT2, PROM2, PRR15L, PRR5-ARHGAP8, PRSS1, PRSS12, PRSS16, PRSS22, PRSS3, PSAPL1, PSCA, PSG5, PSG8, PSG9, PSORS1C1, PSORS1C2, PTGES, PTHLH, PTPRN, PTPRR, PWWP2B, RAB11FIP1, RAB25, RAB28, RAB34, RAB36, RAB38, RAB3D, RAB40A, RAI1, RALGPS1, RANGRF, RAP1GAP, RAP1GAP2, RARG, RASAL1, RASSF6, RAVER2, RBMS2, RCC2, RCOR2, REG4, RELB, RELL1, RELL2, RFX4, RGS17, RGS7, RHBDF1, RHBDF2, RHBDL2, RHOF, RHOV, RHPN1, RIMKLA, RIN1, RNF24, RPS6KA4, RRAS, RSPH1, RTL1, RUNDC3A, S100A11, S100A14, S100A16, S100A2, S100A3, S100A6, SACK1B, SACK1E, SAMD15, SBK1, SCEL, SCGB2A1, SCIN, SCN5A, SCTR, SDCCAG8, SDR16C5, SEMA4B, SERPINB5, SERPINB6, SERPINH1, SFTA2, SFXN3, SGPP2, SGSM1, SH2B2, SH2D3A, SH2D5, SIM2, SIX3, SLC10A3, SLC12A8, SLC16A3, SLC1A5, SLC22A15, SLC24A5, SLC25A21, SLC25A35, SLC26A9, SLC27A1, SLC2A1, SLC35E4, SLC35F2, SLC35F3, SLC37A1, SLC37A3, SLC38A1, SLC44A4, SLC45A4, SLC4A11, SLC4A3, SLC4A5, SLC6A14, SLC6A15, SLC6A8, SLC75A1, SLC7A1, SLC8A2, SLC9A1, SLC9A2, SLC9A3, SLC9A5, SLITRK5, SLN, SMARCD3, SMOX, SMPDL3B, SNAP25, SNAP91, SNCG, SNPH, SNX24, SOX21, SOX4, SOX9, SPACA4, SPAG17, SPATA12, SPATA17, SPDEF, SPECC1, SPEF1, SPEG, SPHK1, SPINK13, SPINK4, SPINT1, SPINT2, SPMIP4, SPOCD1, SPTBN5, SPTLC1, SRC, SRGAP1, SRMS, SRRM3, ST14, STAC2, STK11IP, STK24, STK32A, STX18, STX19, STX3, STYK1, SULT2B1, SYN2, SYNGR1, SYNGR3, SYT13, SYT3, SYT8, TANC2, TAX1BP3, TBC1D30, TBKBP1, TCN1, TCTN2, TDRD12, TEAD2, TEAD4, TES, TESC, TFAP2A, TFAP2E, TFCP2, TFCP2L1, TFF1, TFF2, TGFA, TIAL1, TIAM2, TIGD4, TLL2, TM4SF1, TMC4, TMC5, TMED3, TMEM102, TMEM107, TMEM125, TMEM132A, TMEM132B, TMEM151A, TMEM163, TMEM165, TMEM216, TMEM44, TMEM51, TMEM54, TMEM59L, TMEM61, TMEM72, TMEM87A, TMPRSS4, TMSB10, TMSB15B, TNFAIP6, TNFRSF11A, TNFRSF12A, TNFRSF21, TNFSF15, TNNI1, TNNI2, TNNI3, TNNT1, TNNT2, TNS4, TOP6BL, TP53, TPBG, TPM2, TRIM17, TRIM46, TRIM47, TRIM62, TRIM72, TRIP10, TRNP1, TRPM4, TSC22D4, TSPAN1, TSPAN15, TSPAN3, TSPAN8, TSPO, TSSK2, TTYH3, TUBA4A, TUBB8, TWIST1, TYRP1, UBE2I, UCHL1, ULBP1, ULBP2, UNC13A, UNC13C, UNC5A, UNC80, UNC93B1, UPK1B, USH1C, VASP, VAX2, VDR, VGF, VGLL1, VILL, VMA22, VMP1, VSIG1, VSIG8, VWA5B2, WDR54, WFDC2, WFDC3, WNT10A, WNT5A, WNT6, WNT7A, WNT7B, WTIP, ZBBX, ZBED5, ZDHHC1, ZDHHC13, ZDHHC7, ZFHX2, ZFP90, ZG16B, ZNF185, ZNF239, ZNF320, ZNF354A, ZNF365, ZNF43, ZNF488, ZNF496, ZNF514, ZNF525, ZNF607, ZNF610, ZNF701, ZNF71, ZNF711, ZNF738, ZNF783, ZNF816, ZNF816-ZNF321P, ZPLD1, ZSWIM4
Column: Table2.xlsx-Table_S2-2-Unnamed_15

Genes (563): AARS2, AARSD1, ABCB8, ABCF2, ABHD12, ACD, ACTR1B, ACTR5, ADCK2, ADISSP, ADRM1, AGPAT1, AIFM2, AKT1S1, ALG12, ALKBH4, ALKBH6, AMDHD2, ANAPC7, ANKRD39, ANKZF1, AP1S1, AP3D1, AP4M1, APC2, ARF5, ARFIP2, ARFRP1, ARPC4, ASB6, ATG13, ATG9A, ATP6V0B, ATRIP, B3GALT6, B3GAT2, B3GAT3, B4GALT2, B4GALT7, BAD, BANF1, BANP, BAP1, BCAP31, BCL2L12, BCL7B, BCL7C, BET1L, BIN1, BOLA1, BRAT1, BRD9, BRMS1, BSCL2, BSG, BTBD2, BUD31, BYSL, C11orf68, C14orf93, C15orf61, C19orf25, C19orf47, C1orf35, C1orf56, C22orf39, C2orf68, C6orf136, CABP7, CAPNS1, CARM1, CBY1, CC2D1B, CCDC107, CCDC124, CCDC137, CCDC22, CCDC61, CCDC86, CCHCR1, CCZ1, CD2BP2, CD320, CDK16, CDK5, CDK5RAP1, CEMP1, CENPB, CHLSN, CHMP1A, CHTOP, CLCN7, CLN3, CLN6, CLTB, CNP, CNPY2, CNTD1, COASY, COMMD4, COMMD7, COMMD9, COPE, COPS6, COPS7B, COX19, CPNE1, CPSF4, CPSF4L, CREB3L4, CRIP3, CRTC2, CTDP1, CTNNBIP1, CTTN, CTU1, CTU2, CUL7, CUL9, CYB5R1, CYP2R1, DAZAP1, DDA1, DDAH2, DDX39A, DDX41, DDX49, DDX56, DEAF1, DEDD, DGCR2, DGUOK, DHX16, DNAJB2, DNAJC7, DND1, DNLZ, DOHH, DPH2, DPM2, DPM3, DRAP1, DUSP22, DUSP23, DUSP28, DUT, DYNLRB1, EDEM2, EGLN2, EHMT2, EIF2B4, EIF3B, EIF4EBP1, EMD, EME1, ENSA, ENTPD6, ERI3, EXOC7, EXOSC1, EXOSC2, FAM3A, FAM50A, FAM53A, FAM89B, FARSB, FASTK, FASTKD4, FBXO6, FBXW9, FGFBP3, FIBP, FKBP8, FLOT1, FRS3, GAS2L1, GDI1, GEMIN7, GIPC1, GIT1, GMPPA, GNB1L, GNL2, GPATCH3, GPHRA, GPR137, GRK6, GTF3C5, GTPBP3, GUCY2D, GUK1, HAX1, HCFC1R1, HDAC5, HES6, HGS, HMBS, HMG20B, HRAS, HS1BP3, HSD11B2, HSD17B1, HSPB1, HSPBP1, HTRA2, IDH3G, IDI2, IFI27L1, IFT20, IFT27, IMMP1L, INO80B, INO80C, INTS1, INTS15, IPO13, ITPA, ITPK1, JMJD4, JOSD2, JTB, KCTD2, KIF22, KISS1, KPTN, KRTCAP2, L3MBTL2, LAGE3, LAMTOR1, LAMTOR2, LCMT1, LEMD2, LETM1, LIN37, LIN7B, LMAN2L, LRRC45, LSM4, LYPLA2, MAN1B1, MANBAL, MAP2K2, MAZ, MBD3, MBLAC1, MBOAT7, MCRS1, MED25, MED27, MEPCE, METTL1, METTL23, MIF, MIIP, MKS1, MLST8, MOB2, MOGS, MOSPD3, MPV17L2, MRM1, MRPL24, MRPL55, MRPS17, MRPS21, MRTO4, MSH5, MSTO1, MTMR14, MVD, MXD3, MYPOP, NAA10, NACC1, NAGPA, NAIF1, NAP1L4, NARF, NAT10, NAT14, NAT9, NCLN, NENF, NF2, NKAP, NLE1, NLRX1, NOL12, NOL6, NOP16, NOP2, NOP56, NOX1, NPLOC4, NPRL2, NR1H2, NR2C2AP, NSUN5, NT5C, NT5M, NTPCR, NUDCD3, NUDT14, NUDT2, NUPR1, NUTF2, OGFOD2, OTUB1, PA2G4, PACS2, PAK4, PARL, PCGF1, PDAP1, PDCD2L, PDCD5, PDCD6, PEX39, PFDN2, PFDN6, PGAP2, PGP, PHPT1, PI4KB, PIH1D2, PLEKHJ1, PMF1, PMF1-BGLAP, PMVK, PNKP, POLR1C, POMGNT1, POP5, PPCDC, PPIB, PPOX, PPP1CA, PPP1R14B, PPP2R5D, PRELID1, PROCA1, PRPF31, PRR3, PRX, PSENEN, PSKH1, PSMB4, PSMC3IP, PSMC4, PSMC5, PSMD13, PSMD4, PSMG3, PTCD1, PTDSS2, PTGES2, PTPMT1, PTRH1, PUS1, PUSL1, PYCR2, QPCTL, QTGAL, RAB13, RAB1B, RAB24, RAC1, RBCK1, RBM34, RBM42, RBMX2, RBX1, RCCD1, RECQL5, REPIN1, REXO4, RFXANK, RHBDD3, RIC8A, RING1, RMND5B, RNASEH2C, RNF113A, RNF187, RNF215, RNF220, RNF39, RNF7, RNPEPL1, RP9, RPP21, RPS19BP1, RPS6KB2, RPUSD1, RPUSD3, RRP1, RRP12, RRP7A, RRP9, RUVBL2, RXRB, SAC3D1, SAMD10, SAP30BP, SART1, SCAF1, SCAMP4, SERGEF, SF3A2, SGSM3, SGTA, SH3BP5L, SIRT7, SIX5, SLC12A9, SLC25A23, SLC25A39, SLC35A4, SLC35H1, SLC39A13, SLC39A3, SMG9, SMPD4, SMUG1, SMYD5, SNAP47, SNAPC2, SNRPA, SNRPF, SNX11, SNX15, SNX21, SNX22, SPDYE3, SPIRE2, SPNS1, SPPL3, SPSB2, SRM, SRRM5, SSNA1, ST3GAL2, STARD3, STK11, STK25, STOML1, STX10, STYXL1, SUMF2, SURF6, SUV39H1, SYNC, TAB1, TADA3, TAF10, TAF11, TAPBP, TARBP2, TBC1D13, TBCB, TBCC, TBCD, TCF3, TFPT, THEM4, THOC5, TIGD1, TIMM17B, TIMM50, TJAP1, TMEM115, TMEM138, TMEM160, TMEM179B, TMEM191B, TMEM79, TMEM80, TMEM81, TMEM9, TMUB1, TMUB2, TNNC2, TNP1, TOMM40, TOR2A, TPRA1, TPRN, TRABD, TRAF2, TRAF7, TRIM11, TRIM27, TRIM28, TRIM39, TRIM39-RPP21, TRMT112, TRMT61A, TRNAU1AP, TSEN54, TSLIG3C, TSPAN17, TSSC4, TTC4, TUSC2, UBAC1, UBE2M, UBL4A, UBOX5, UBTF, UBXN1, UFSP1, UNKL, UQCC6, URM1, USF1, VPS16, VPS52, VWA1, WBP1, WDR24, WDR5, WDR53, WDR77, WIPI2, WIZ, WRAP53, WRAP73, XYLT2, YDJC, YIPF2, YY1AP1, ZACN, ZBTB22, ZBTB42, ZBTB45, ZC3HC1, ZDHHC12, ZDHHC16, ZFPL1, ZMAT5, ZMYND19, ZNF219, ZNF232, ZNF282, ZNF32, ZNF341, ZNF385C, ZNF414, ZNF428, ZNF48, ZNF579, ZNF580, ZNF628, ZNF668, ZNF672, ZNF74, ZNF76, ZNF768, ZNF775, ZNF787, ZNF865, ZSWIM1, ZSWIM3
Column: Table2.xlsx-Table_S2-2-Unnamed_16; Table2.xlsx-Table_S2-2-Unnamed_17

Genes (153): AATF, ACTR10, ACTR6, AHSA1, ATG3, ATIC, BCAP29, BECN1, BFAR, BRIX1, BZW2, C15orf40, CACYBP, CCT2, CCT4, CCT5, CCT7, CCT8, CETN3, CHCHD3, COIL, COPS8, CTNNA1, CWC27, DCUN1D5, DDX1, DDX10, DKC1, DNAJC21, DPAGT1, DPH3, ECD, EIF2A, EIF2S2, EIF4A3, ENO1, EXOC4, EXOSC3, FCF1, FKBP4, FXR1, GLRX3, GNL3, GORASP2, GOSR2, GPN1, GTPBP4, HAT1, HEXB, HNRNPR, HNRNPU, HSP90AA1, HSP90AB1, HSP90B1, HSPA4, HSPA5, HTATSF1, IARS2, IPO4, ISG20L2, KHDRBS1, KTI12, LEO1, LLPH, LRPPRC, LRRC59, LSM12, LYAR, LZIC, MFAP1, MLH1, MRPL3, MRPL30, MRPL42, MRPS23, MRPS27, NIP7, NOL10, NOL11, NOP58, NPM1, NRBP1, NUCLEOLIN, ODC1, PAIP1, PAIP2, PAK1IP1, PARD3, PARP1, PDCD10, PDIA6, PGK1, PHAX, PIGT, PNO1, POLE3, POLR3E, PPIL1, PPP1R8, PPP2CA, PRKAG1, PRMT5, PSEN1, PSMD1, PSMD2, PSME3, PTGES3, PWP1, RAB5C, RAN, RHOA, RIOK1, RPN2, RRP15, RUVBL1, SET, SKIC8, SKP1, SLC4A1AP, SLU7, SND1, SNRNP27, SNRNP40, SNW1, SNX3, SRP68, SSB, SSR3, STARD7, STT3A, TCP1, TCTN3, TM9SF1, TMEM109, TSG101, TSN, TTC27, TXNDC9, UBE2N, UNC50, UTP14A, UTP18, VBP1, VCP, VDAC1, VPS26A, XRCC5, XRCC6, YARS2, YEATS4, YWHAG, YWHAQ, ZMAT2
Column: Table2.xlsx-Table_S2-2-Unnamed_18; Table2.xlsx-Table_S2-2-Unnamed_19

Paper: PMC11649653 (part 14 of 19)
